Gene lists read by software from the paper's tables and supplementary files (Rummagene). Names were converted to human gene symbols, whatever the organism studied; row order is not kept.

Genes (6): C2, C3, C4A, C5, C6, C7
Column: 12889_2019_6735_MOESM2_ESM.docx-2-No
Caption: Phase **2**  Adapted WHO STEPS NCD Risk Assessment Tool. An adapted version of the WHO STEPS NCD risk assessment questionnaire. (DOCX 1526 kb)

Paper: PMC6469122
